Paper: PMC10850944
Gene lists read by software from the paper's tables and supplementary files (Rummagene). Names were converted to human gene symbols, whatever the organism studied; row order is not kept.

Column: cd-23-0704_supplementary_tables_s1_to_s5_suppst1.docx-2-Other_EOT_alterations_documented_in_this_study
Genes (6): FGFR2, EGFR, FGFR1, KRAS, CCND1, BRAF
